Source: Rummagene, which extracts columns of genes from supplementary tables. Genes are given as human symbols even where the study used another organism, and not in the table's order.

Genes (39): ABCG2, FZD6, FOXF2, FOXQ1, CGNL1, ABCC4, GPD2, GPR160, CD320, FGR, DEGS2, CD34, FAM13A, GCH1, CA4, APCDD1, BSG, FOXC1, ENPP2, ADGRA2, FUT8, CTNNBIP1, ESYT2, CERT1, FOXL2, GSTA4, H1-2, FLT1, FZD4, GLUL, ABCB1, CDC42EP3, FLVCR2, ADIPOR2, FN1, CLDN5, CD109, GPCPD1, GIMAP7
Column: pnas.2316006121.sapp.pdf-3-Gene_symbol

Genes (41): MFSD2A, SLC38A5, RECK, NDRG1, SLC16A1, SLC16A2, LDLRAD3, SLC6A6, PTPRG, PALM, MAOA, RAB11FIP5, ITIH5, IL10RB, KLF2, ITM2A, LRP8, NAMPT, POLK, PDE10A, PDE8A, SLC40A1, SLC16A4, SLC39A10, PDXK, RNF144B, SLC2A1, MARVELD2, LEF1, NEBL, IFNAR1, PROM1, SLC1A1, SLC5A6, SHROOM1, SH3BP4, PDE2A, OCLN, MCF2L, MYO1E, RNASE1
Column: pnas.2316006121.sapp.pdf-4-HTRA3

Genes (16): TSC22D3, TNFRSF1B, ZNF366, SPOCK2, ST6GALNAC1, TFRC, TSPAN5, ST3GAL6, TCF4, ST6GALNAC3, TSC22D1, SLCO4A1, TBX3, TBC1D4, ZIC3, ST8SIA6
Column: pnas.2316006121.sapp.pdf-5-SLC7A5

Paper: PMC11126970
